Paper: PMC5153289
Gene lists read by software from the paper's tables and supplementary files (Rummagene). Names were converted to human gene symbols, whatever the organism studied; row order is not kept.

Column: ott-9-7397.nxml--Gene
Caption: the descending order, we selected the top 200 gene nodes (including 27 feature genes [**Table 2**)  The expression difference parameters of 27 feature genesANK3EPHA4FGFR2MID1MID1IP1MLPHNGFRAP1PLA2G1BPTPN13RAB27BSCNN1BSELENBP1AURKBBGNCENPATRIP13PRKCAEGFRCFTRSDC2PAMSDC4MUC1SHC3ATP1A1CD82PTPRJ
Genes (27): BGN RAB27B AURKB CENPA CD82 MID1 SCNN1B ANK3 PTPRJ BEX3 PRKCA SDC2 EPHA4 EGFR PTPN13 SELENBP1 PAM TRIP13 MLPH ATP1A1 PLA2G1B MID1IP1 FGFR2 CFTR MUC1 SHC3 SDC4
